Gene lists read by software from the paper's tables and supplementary files (Rummagene). Names were converted to human gene symbols, whatever the organism studied; row order is not kept.

Genes (16): THY1, ITGA6, ANPEP, MCAM, ITGB1, PTPRC, ALCAM, ITGB2, KIT, CD44, CD34, CD63, NT5E, VCAM1, PECAM1, MME
Column: ijms-22-04432.nxml--CD_Marker
Caption: negative isotype immunoglobulin control. An overview of the analyzed phenotype panel is described in **Table 2**  Overview of analyzed CD markersCD10CD13CD18CD29CD31CD34CD44CD45CD49fCD63CD73CD90CD105CD106CD117CD146CD166CD 271MHC class IMHC class IISTRO1

Paper: PMC8122943
